Source: Rummagene, which extracts columns of genes from supplementary tables. Genes are given as human symbols even where the study used another organism, and not in the table's order.

Genes (306): ITK IL1B RNF144B KIAA0319L HOOK1 DGKA STAT3 CSF2RB BIN1 ABHD5 UBN1 LIMK2 SKAP2 MAN2C1 PKN2 HPCAL4 WLS ID3 IKBIP DOCK5 SLC9A8 ADM KCNJ2 ST6GALNAC2 FAM174A STEAP4 TCF4 ZDHHC18 PLAUR CPD SLC19A1 VCPKMT FCMR OSM TSHZ3 FBXL13 BLK ANXA3 ATP6V0E2 NCF4 VPS9D1 ATG16L2 TMCC3 HYCC2 TLE3 ENTPD1 CLEC4E SIRPB1 ITM2C ACOX1 LHFPL2 STX3 CD3E HCAR3 PSG3 MAGED1 MTARC1 SESN1 PROK2 NPL RPS8 PTAFR RGL4 RAB11FIP1 DENND3 PADI4 MEFV RP2 PATJ F5 SELENOM CXXC5 PXN MAP4K1 SEMA4D NTNG2 ROPN1L LAT2 SIPA1L2 ALPL RAB24 RAB20 PSTPIP2 ELL FFAR2 DSC2 DUSP6 CD79A CLIC1 FPR2 NACC2 GNG10 FCER2 SPTAN1 RNF141 CA4 SNAP23 KBTBD7 C5AR1 USP32 CYSTM1 TM6SF1 CDCA7L CXCR5 LY9 TREM1 IL6R PCED1B CD27 PIK3IP1 CDR2 ST3GAL6 PLPPR2 VNN2 HSD17B11 WDFY3 UBE2L6 RNF24 HSPA6 USP15 H2AC6 LEF1 TGFA LAMP2 CD93 COBLL1 RNF122 IRS2 PARP9 BCL11B ITPR3 RPS5 IDS ARRDC3 EEIG1 IL1R2 C3orf62 S100P DPEP3 TNFAIP2 NFIL3 BICDL1 PISD LDLRAP1 GBP2 TLR1 DUSP1 CRISPLD2 WSB1 E2F3 SEC14L1 GK NADK GAB2 CASP8 SLC71A2 EPHX2 TMEM127 IL1RN S100A12 APMAP OSGIN1 PILRA FKBP1A MOSPD2 ADGRG3 PDE7A CSF3R LST1 MANSC1 LILRA5 BCAS4 MAK OAZ2 SMARCD3 TLR2 MPZL2 ZAP70 SMPDL3A BIRC3 TNFSF14 NCF1 MMP25 ST8SIA4 TLR4 NLRP12 ZNF121 PYGL USP10 BCL11A TSEN34 MGAM PGD IRAK3 CEACAM1 WWC3 CASP4 KLHL2 NOTCH1 RRAGD CCR7 RCN3 SLCO3A1 GPAT3 ABHD3 AFF3 CXCL16 CREB5 BCL2 GIMAP5 CD6 ADARB1 REPS2 ST3GAL4 PLXDC2 HK2 PELI1 DYSF ALDH16A1 PHC2 MYBPC3 MCL1 CUEDC1 FCGR2A CXCR2 ZNF438 ABLIM1 RGCC FOS TTC27 CLEC7A C9orf72 TLR8 PACSIN1 GNAI3 NAMPT PTGS2 LPAR2 PTPRCAP PTPRC P2RY13 CEACAM3 BST1 PLPP5 RASGRP3 ECHDC2 GNAQ CEP19 ARID3A B4GALT5 LRG1 FRAT1 SLC49A4 GBP1 KLHL3 STX11 ADGRE3 AMD1 SIPA1L1 STXBP5 ARAP3 CYP4F3 PLXNC1 SRPK1 ERGIC1 ACSL1 FAM171A1 TIMP2 PLCG1 FCGR3B HCAR2 EIF4E3 FAM53C CDA MAPK14 SLC22A4 REM2 VPREB3 SOD2 DHX34 SLC43A2 ZNF101 SUSD3 BEST1 DOCK10 MME CFP CDC25B PGAM1 TLR5 QPCT TNFRSF10B PANX2 TREML2 TLR6 CD302 HSDL2 SMCO4 PGLYRP1 ZNF467 PIK3AP1 USB1 KCNJ15 EGLN1 CSF2RA SKAP1
Column: ar4609-S6.docx-0-Gene_Symbol
Caption: atherosclerosis [18]. A complete gene list for this signature is detailed in Additional file **6**  Additional file 6Three hundred forty-four-gene atherosclerosis signature. Gene list for previously defined 344-gene atherosclerosis gene signature is shown  Click here for file

Genes (49): IFIT2 HESX1 CMPK2 OAS3 HSH2D XAF1 OASL USP18 IFIT3 LGALS3BP SERPING1 GMPR ISG15 SAMD9 EPSTI1 TRIM22 OAS2 IFIT1 PARP9 IFI44L IRF7 SAMD9L SPATS2L PARP14 PARP12 IFI27 LY6E ZBP1 IFI6 NEXN OAS1 RABGAP1L SP110 IFIH1 SIGLEC1 EIF2AK2 MX1 IFITM1 IFITM3 HERC6 MX2 HERC5 OTOF IFI44 TRIM5 HELZ2 RSAD2 DHX58 DDX60
Column: ar4609-S2.docx-0-
Caption: seen represents interferon-inducible genes in concordance with previous microarray data from patients with SLE [1**2**]  Additional file 2Interferon gene signature. Expression values for each of the 53 interferon-inducible genes identified are shown  Click here for file

Genes (110): PPM1H DUSP22 POMGNT1 MAPK8IP3 SLC7A1 CAMKK2 DHDH ST3GAL6 KCNH3 RBP1 SNRNP25 METTL1 PHF23 MTX2 SLC43A3 TMX2 CYP1B1 FBXL18 HSPA1B SLC35F5 DHRS9 EIF3G CDK4 SMAP2 PLA2G4B INF2 PNPLA2 PRELID3A TPM2 TUBB1 COTL1 GLRX3 WRAP73 ENOPH1 ALDH1A2 ST7 VCPKMT SMAD3 MYO1F C1RL COL23A1 CALHM6 SOWAHC PLAAT3 MTHFD1 C17orf58 NAAA CES1 TPPP3 TIGAR PTGFRN NCF1 IL18BP RAB13 CCRL2 CXCL10 PDIA6 NKIRAS1 PLXNA3 GOT1 APBB3 BRD3 F3 SKP1 AKAP13 TMOD2 M6PR IL1RN ADAMDEC1 ITGA4 ADHFE1 PRADC1 AGTRAP NES IARS1 PPAT ALDH2 GEM DGKA GATM PHF21A SPRED1 NUAK2 PGS1 SEPHS2 FMNL2 WDR12 LYSET FABP4 SLC35F2 SPHK1 H1-10 ACAP1 NRG1 RIOX1 ABCA1 MKNK2 AHCY SLC24A4 ASGR2 SMS GABBR1 RASGRP4 SEMA4A OLFML3 YPEL3 ADD3 UBALD2 PAICS PTP4A2
Column: ar4609-S3.docx-0-Gene
Caption: and two out of 16 controls (odds ratio 5.7, 95% confidence interval (CI) 1.02, **3**  Additional file 3Monocyte-to-macrophage differentiation. Genes differentially expressed during monocyte-to-macrophage differentiation are shown  Click here for file

Genes (132): PHF21A PLXNA3 PCBD1 AK3 RPGRIP1 C1orf122 SERPINA1 CCL2 M6PR ALDH1A2 GDPGP1 CCNA2 TNFRSF11A PLEKHB2 ADHFE1 GPR82 SNX24 NR4A2 ANXA2 LYSET PRELID3A B3GNT2 ING3 C1RL L3MBTL3 ADD3 CRIP1 KCNH3 NCOA1 GPR34 COTL1 GPBAR1 MCRIP2 C17orf58 MMP7 EPB41L2 AHCY FBXO5 SLC24A4 MERTK FRMD4A PGS1 ABHD6 CDKN1C MEGF9 EPAS1 MAPKAP1 HCAR3 DUSP1 OSBPL1A FPR1 SERPINE1 SLC35F5 TCF7L2 EOGT SPRED1 HMGCL PLD1 DGKA PPBP SMARCD3 TKT SEL1L3 WRAP73 DSTN CADM1 ME2 ETNK1 HEBP1 MRPL50 FBXL18 KLF6 GLRX3 FDX2 ACAP1 SLC25A19 IL1RN CRTC2 AOAH AKAP17A PTP4A2 NKIRAS1 TLR8 CTSV DDX21 FAM20C PPP1R15A HBB CSF3R PLAAT3 TIGAR GIMAP4 CDC42EP2 IL18BP CDK5RAP3 RAB13 UQCRQ TRABD RHEB ITGA4 AGTPBP1 R3HDM4 FASTKD1 NUAK2 CYP1B1 DISP1 TMX2 BORCS7 PTCRA UBALD2 OLFML3 NCF1 BTN3A3 TUBB1 CENPE MAPK8IP3 CTDSPL LIPN CLEC7A DHDH TMOD2 SLC43A3 DHRS9 F5 QDPR TSPAN33 YPEL3 APOBEC3F RRM2 HLA-F ST3GAL6 DOP1B
Column: ar4609-S3.docx-1-Gene

Genes (59): ADCK2 ST7 METTL1 PPAT MTFP1 SMAD3 MRPL37 VSTM1 HSP90B1 FAS FUT4 MAGED1 ADAMDEC1 COL23A1 MPEG1 MOSPD1 VIPR1 CYTL1 SLC17A9 ZNF200 DUSP1 ZBTB16 C19orf38 CALHM6 ESYT1 JUND EVI2A RIOX1 JUP APOO RNFT2 ECHS1 SLC24A4 TMED3 TNS3 SLC35F2 UCHL1 NR4A2 EYA3 CITED4 SLC35A2 GABBR1 GCH1 OTUD1 ACOT7 NES CYTIP CCRL2 FCAR CAMKK2 SYTL1 EEF1AKMT3 TRIM22 PDIA6 NHERF1 PAPSS2 TTC32 NAAA SLC7A1
Column: ar4609-S3.docx-2-Gene

Genes (8): SLC24A4 DUSP1 ADAMDEC1 DGKA MAGED1 ST3GAL6 NAAA SLC35F2
Column: ar4609-S3.docx-3-Probes_overlapping_344_gene_signature

Genes (20): NCOA1 ADAMDEC1 DGKA NAAA SMARCD3 CSF3R SNX24 IL1RN ST3GAL6 PCBD1 NAMPT VCPKMT F5 HCAR3 SERPINA1 NCF1 MERTK CLEC7A SLC43A3 DUSP1
Column: ar4609-S3.docx-3-Probes_overlapping_344_gene_signature_1

Paper: PMC4227297
